Paper: PMC11256649
Source: Rummagene, which extracts columns of genes from supplementary tables. Genes are given as human symbols even where the study used another organism, and not in the table's order.

Column: 12885_2024_12608_MOESM1_ESM.docx-2-Gene
Genes (9): TFE3 MAPK8IP1 MTHFR ASIC1 IGF2BP1 GNAI2 PAX5 MERTK ALOX5AP
